Gene lists read by software from the paper's tables and supplementary files (Rummagene). Names were converted to human gene symbols, whatever the organism studied; row order is not kept.

Genes (7): ANPEP, MT1G, NR4A1, PRSS2, QPCT, SCD5, SPINK1
Column: fmolb-12-1621413.nxml-TABLE_1-Gene_symbol

Genes (5): FAT1, ME1, ME2, ME3, PCDHGB7
Column: fmolb-12-1621413.nxml-TABLE_3-Module; fmolb-12-1621413.nxml-TABLE_4-Module

Genes (25): AMN, ANKRD2, ANPEP, ATP5MC3, ATRAID, BACH1, CASP3, CREB1, GCA, IL3, MT1G, NIPBL, NR4A1, NRBF2, PEX2, PPP1R14D, PRSS2, QPCT, RNF11, RPS7, RRAGA, SCD5, SLC16A7, SPINK1, ST18
Column: DataSheet1.csv--Description

Paper: PMC12404935
